Gene lists read by software from the paper's tables and supplementary files (Rummagene). Names were converted to human gene symbols, whatever the organism studied; row order is not kept.

Genes (5): ADAMTS4 CYP51A1 RPS6KB1 TBC1D7 THOP1
Column: 1471-2164-11-623.nxml--Gene_Symbol
Caption: their GO biological process. Due to the incomplete annotation of the bovine genome, only 1**4**  Top-ranking GO biological process terms for genes DE between high and low marbled musclesRPS6KB1ADAMTS4CYP51TBC1D7THOP1

Paper: PMC3018137
